Source: Rummagene, which extracts columns of genes from supplementary tables. Genes are given as human symbols even where the study used another organism, and not in the table's order.

Genes (1579): AASS, ABCA1, ABCC8, ABHD2, ABI1, ABLIM1, ABLIM3, ABR, ABTB2, ABTB3, ACACA, ACAN, ACAP2, ACBD6, ACER3, ACTN2, ACTN4, ACTR3, ACYP2, ADAM12, ADAM22, ADAM23, ADAMTS17, ADAMTS6, ADAMTS9, ADARB2, ADCY2, ADCY8, ADD3, ADGRB3, ADGRG1, ADGRL3, ADGRV1, ADK, ADRA1A, AFAP1, AFAP1L2, AFDN, AFF3, AGAP1, AGBL4, AGMO, AGO2, AGO3, AHCYL1, AHCYL2, AHI1, AIG1, AJAP1, AKAP12, AKAP13, AKAP19, AKAP6, AKAP9, AKT3, ALCAM, ALDH1L1, ALK, AMPH, AMZ1, ANK2, ANK3, ANKFN1, ANKH, ANKIB1, ANKRD10, ANKRD12, ANKRD17, ANKRD20A1, ANKRD26, ANKRD28, ANKRD30BL, ANKRD36, ANKRD36C, ANKRD44, ANKRD55, ANKS1B, ANKUB1, ANO4, ANO5, ANTXR1, ANXA5, AOPEP, APBA1, APBA2, APBB2, APC, APCDD1, APOL2, APP, ARAP2, ARB2A, ARFGEF3, ARGLU1, ARHGAP10, ARHGAP21, ARHGAP22, ARHGAP26, ARHGAP31, ARHGAP32, ARHGAP42, ARHGAP5, ARHGEF11, ARHGEF12, ARHGEF3, ARHGEF4, ARHGEF7, ARID1A, ARID1B, ARID2, ARID4B, ARID5A, ARID5B, ARIH1, ARL15, ARL4C, ARMC8, ARNT2, ARPP21, ASAP1, ASAP3, ASCC3, ASCL1, ASIC2, ASPH, ASTN1, ASTN2, ASXL1, ASXL3, ATAD2B, ATAD5, ATE1, ATF7IP, ATG7, ATP10B, ATP11A, ATP13A3, ATP13A4, ATP1B2, ATP2B1, ATP2B4, ATP8A1, ATP9B, ATRNL1, ATXN1, ATXN10, AUTS2, AVL9, B2M, B3GAT1, B4GALT5, BAALC, BABAM2, BACH1, BACH2, BARD1, BASP1, BAZ2B, BBS2, BBS9, BBX, BCAN, BCAS1, BCAS3, BCAT1, BCHE, BCKDHB, BCL2L14, BCL6, BCR, BDP1, BEST3, BICD1, BIRC6, BLTP1, BLTP3B, BMP7, BMPER, BMPR1A, BPTF, BRAF, BRD10, BRD4, BRINP1, BRINP2, BRINP3, BRIP1, BRWD1, BRWD3, BTBD9, BTG2, BTRC, C10orf90, C1QL1, C1orf198, C1orf21, C2CD5, C3orf70, CA10, CABIN1, CABLES1, CACNA1A, CACNA1B, CACNA1C, CACNA1D, CACNA1E, CACNA2D1, CACNA2D3, CACNB2, CACNG4, CACNG5, CADM1, CADM2, CADPS, CALCRL, CAMK2D, CAMSAP2, CAMTA1, CAPN2, CAPS2, CARS1, CASK, CAST, CBFB, CBLB, CCDC126, CCDC14, CCDC146, CCDC50, CCDC7, CCDC91, CCND2, CCNH, CCNL1, CCPG1, CCSER1, CCSER2, CD47, CD59, CD81, CD82, CDC14B, CDC42BPA, CDC42SE1, CDC7, CDH10, CDH11, CDH13, CDH18, CDH19, CDH2, CDH20, CDH4, CDK13, CDK14, CDK19, CDK6, CDKAL1, CDYL, CEBPD, CECR2, CELF2, CELF4, CENPK, CENPP, CEP170, CEP192, CEP350, CEP85L, CERS6, CFTR, CGGBP1, CHCHD3, CHD6, CHD7, CHD9, CHKA, CHL1, CHRM3, CHST11, CHST3, CHST8, CHST9, CHSY1, CIT, CLASP1, CLASP2, CLDN12, CLEC16A, CLIC4, CLIP1, CLIP2, CLIP4, CLVS1, CMIP, CMSS1, CNN3, CNNM2, CNOT2, CNOT4, CNTLN, CNTN1, CNTN3, CNTN4, CNTN5, CNTNAP2, CNTNAP5, COA1, COBL, COG5, COG7, COL11A1, COL9A1, COMMD1, COMMD10, COP1, COPA, CPEB2, CPEB3, CPEB4, CPNE8, CPSF6, CRACD, CRACDL, CRADD, CRB1, CREB5, CREM, CRISPLD2, CRLF3, CRPPA, CRY1, CSGALNACT1, CSGALNACT2, CSMD2, CSMD3, CSNK1A1, CSPG4, CSRNP3, CTDSPL, CTNNA1, CTNNA2, CTNNA3, CTNND2, CTTNBP2, CUL1, CUX1, CUX2, CWC27, CYFIP2, CYP7B1, CYRIB, DAB1, DACH2, DAPK1, DBI, DCC, DCLK2, DCUN1D4, DDAH1, DDX17, DDX5, DENND1A, DENND4A, DENND5A, DENND5B, DGKB, DGKG, DGKH, DGKI, DHX15, DIAPH2, DIP2B, DIP2C, DIPK1A, DISC1, DLC1, DLG1, DLG2, DLG5, DLGAP1, DLGAP2, DLGAP4, DMD, DMXL2, DNAAF9, DNAH11, DNAH7, DNAJC6, DNER, DNM3, DOCK1, DOCK10, DOCK3, DOCK4, DOCK5, DOCK7, DOCK9, DOK6, DPF3, DPH6, DPP10, DPY19L1, DPY19L2, DPY19L3, DPYD, DPYSL3, DSCAM, DSCAML1, DST, DTNA, DTNB, DTNBP1, DYM, DYNC1I1, DYRK1A, DZIP1, EDIL3, EEA1, EEF2K, EGFR, EHBP1, EHMT1, EIF4G3, ELF2, ELL2, ELMO1, ELMOD1, ELP4, EMILIN2, EML5, EML6, ENAH, ENO1, ENOX1, ENOX2, EPB41L2, EPB41L4A, EPB41L4B, EPC2, EPHA5, EPHA6, EPHB1, EPN2, ERBB4, ERBIN, ERC1, ERC2, ERCC6L2, ERI3, ESRRG, ESYT2, ETV1, ETV5, ETV6, EVI5, EXOC4, EXOC6, EXOC6B, EXT1, EYA2, F3, FABP5, FAF1, FAM110B, FAM120B, FAM135A, FAM135B, FAM13A, FAM13B, FAM13C, FAM168A, FAM20C, FAM221A, FANCC, FANCL, FAR2, FARP1, FARS2, FAT3, FBN1, FBXL17, FBXL4, FBXL5, FBXL7, FBXO11, FBXO31, FCHSD2, FEM1C, FER, FERMT1, FERMT2, FGF12, FGF14, FGF2, FHIT, FHOD3, FIGN, FILIP1L, FKBP5, FLRT2, FMN2, FMNL2, FMNL3, FNDC3A, FNDC3B, FOCAD, FOS, FOXJ3, FOXN2, FOXN3, FOXO1, FOXO3, FOXP1, FRMD4A, FRMD4B, FRMD5, FRY, FRYL, FSIP2, FTCDNL1, FTO, FUT8, FUT9, FXYD6, FYN, GAB1, GAB2, GABBR2, GABRB1, GABRB2, GAD1, GADD45A, GADD45B, GALNT10, GALNT13, GALNT17, GALNT2, GALNTL6, GALR1, GAP43, GAREM1, GARNL3, GDAP1, GFAP, GFPT2, GFRA1, GHR, GIGYF2, GLCCI1, GLDC, GLIPR1L1, GLIS3, GLRX, GLS, GLUL, GMDS, GNA12, GNAQ, GNG12, GNG2, GNG7, GNPTAB, GOLIM4, GOLM2, GPAT4, GPC5, GPC6, GPCPD1, GPD2, GPHN, GPM6A, GPM6B, GPNMB, GPR155, GPR158, GPR17, GRAMD1B, GRAMD1C, GRAMD2B, GRIA1, GRIA2, GRIA3, GRIA4, GRID1, GRID2, GRIK1, GRIK2, GRIK3, GRIK4, GRIN2A, GRIN2B, GRIP1, GRM3, GRM5, GRM7, GRM8, GSG1L, GSK3B, GTF2I, GTF2IRD1, GUCY1A2, H3-3B, HAP1, HAS2, HDAC4, HDAC8, HDAC9, HDGFL3, HECTD4, HECW1, HECW2, HELLS, HELZ, HEPN1, HERC1, HERC4, HIBADH, HIBCH, HIF3A, HIP1, HIP1R, HIPK2, HIVEP2, HIVEP3, HK1, HMBOX1, HMGN1, HNRNPA2B1, HNRNPC, HNRNPDL, HNRNPR, HNRNPU, HS6ST3, HSD17B12, HTRA1, IFFO1, IFI16, IGF1R, IGF2BP2, IGSF21, IGSF9B, IKZF2, IL1RAP, IL1RAPL1, IL6R, IL6ST, IL7, ILDR2, IMMP2L, INPP4B, INPP5F, INSYN2A, INTS10, INTS6, INVS, IQCJ-SCHIP1, IRS2, ITFG1, ITGA8, ITGB8, ITPKC, ITPR2, ITPRID2, ITSN1, IVD, JARID2, JAZF1, JMJD1C, JUN, JUNB, KALRN, KANK1, KANSL1, KANTR, KAT2B, KAT6A, KAT6B, KAZN, KCNAB1, KCNB2, KCNC1, KCND2, KCND3, KCNH1, KCNH8, KCNIP1, KCNIP4, KCNJ3, KCNJ6, KCNMA1, KCNMB4, KCNQ3, KCNQ5, KCNT2, KCTD16, KCTD3, KCTD8, KDM2A, KDM4C, KDM6A, KDM7A, KHDRBS2, KHDRBS3, KIAA0040, KIAA0586, KIAA1217, KIAA1328, KIAA1549L, KIAA1958, KIDINS220, KIF13A, KIF13B, KIF1B, KIF26B, KIF5C, KIRREL3, KIZ, KLF12, KLF15, KLHL1, KLHL24, KLHL28, KLHL32, KLHL7, KMT2C, KMT2E, KSR2, L3MBTL4, LAMA4, LAMP2, LARGE1, LCOR, LDB2, LDLRAD3, LDLRAD4, LHFPL6, LIFR, LIMCH1, LIMD1, LIMS1, LMO2, LNX1, LPIN1, LPP, LRBA, LRCH1, LRFN5, LRIG1, LRMDA, LRP4, LRP6, LRRC7, LRRFIP1, LRRK2, LRRN1, LRRTM3, LRRTM4, LSAMP, LUC7L3, LUZP2, LYRM4, LYST, MACF1, MACROD2, MAGI1, MAGI2, MAGI3, MAK, MAML2, MAMLD1, MAP2, MAP2K4, MAP2K5, MAP3K1, MAP3K14, MAP3K5, MAP4K3, MAP4K5, MAP7, MAPK10, MAPK1IP1L, MAPK8, MAPKAP1, MAPT, MARCHF1, MARCHF3, MARCHF6, MARCKS, MARK1, MARK3, MAST4, MATN2, MBD5, MBNL1, MBNL2, MBOAT2, MBP, MCF2L2, MCTP1, MDGA2, ME1, MED12L, MED13, MED13L, MEF2C, MEGF10, MEGF11, MEIS2, METTL15, MFAP3L, MGA, MGAT4C, MGAT5, MGST1, MIB1, MICAL3, MITF, MKLN1, MKRN3, MLLT10, MLLT3, MMD2, MMP16, MMS22L, MNAT1, MOB3B, MON2, MPDZ, MPPED2, MPZL1, MROH9, MRTFB, MSI2, MSRA, MT-ATP6, MT-CO1, MT-CO3, MT-ND1, MT-ND2, MT-ND3, MT1X, MTA3, MTCL2, MTERF1, MTHFD1L, MTM1, MTMR1, MTMR3, MTMR7, MTSS1, MTSS2, MTX2, MXI1, MYCBP2, MYO10, MYO16, MYO5A, MYO6, MYO9A, MYT1, MYT1L, NAALAD2, NAALADL2, NALCN, NALF1, NAP1L1, NAV1, NAV2, NAV3, NBAS, NBEA, NCALD, NCAM1, NCAM2, NCKAP1, NCKAP5, NCOA1, NCOA2, NCOR2, NDFIP1, NEBL, NECTIN3, NEDD9, NEGR1, NEK1, NEK6, NEK7, NELL1, NEO1, NETO1, NEURL1B, NF1, NFASC, NFAT5, NFE2L2, NFIA, NFIB, NFKB1, NHSL1, NIPBL, NKAIN2, NKAIN3, NLGN1, NLGN4X, NLGN4Y, NLK, NOL4, NOS1, NOS1AP, NOTCH2, NOVA1, NPAS2, NPAS3, NPTX2, NR3C1, NR3C2, NRCAM, NRDC, NRF1, NRG2, NRG3, NRIP1, NRXN1, NRXN3, NSD3, NSG2, NSMCE2, NTNG1, NTRK2, NTRK3, NUMBL, NUP58, NXPH1, OLIG1, OPHN1, OSBPL10, OSBPL6, OSMR, OTUD7A, OXR1, P2RX7, P2RY14, P4HA1, PAFAH1B1, PAK2, PAK3, PALLD, PAM, PAMR1, PAN3, PAPPA, PARD3, PARD3B, PARP8, PARP9, PAXBP1, PBX1, PBX3, PCCA, PCDH11X, PCDH11Y, PCDH17, PCDH7, PCDH9, PCGF5, PCLO, PCM1, PCMTD1, PCMTD2, PCNX1, PCNX2, PCSK2, PCSK5, PCSK6, PDE1C, PDE3A, PDE4B, PDE4D, PDE4DIP, PDE5A, PDE7B, PDGFC, PDGFRA, PDK4, PDLIM5, PDPN, PDS5B, PDXDC1, PDZD2, PDZRN3, PDZRN4, PEAK1, PELI2, PEX5L, PFKFB3, PGAP1, PGCKA1, PHACTR1, PHACTR3, PHC2, PHF14, PHF21A, PHIP, PHKB, PHLDB1, PHLPP1, PHYHIPL, PIAS2, PIBF1, PICALM, PID1, PIGC, PIK3C3, PIK3R1, PIP4K2A, PITPNC1, PKD2, PKNOX2, PKP4, PLAAT1, PLAT, PLCB1, PLCB4, PLCE1, PLCL1, PLD5, PLEKHA1, PLEKHA2, PLEKHA5, PLEKHH2, PLEKHM2, PLOD2, PLP1, PLPP3, PLPP4, PLPPR1, PLPPR5, PLXDC1, PLXDC2, PLXNA4, PMP2, PMP22, PNPLA7, POLA1, POLR2F, POU2F1, POU6F2, PPA2, PPFIA2, PPFIBP1, PPFIBP2, PPM1B, PPP1R12A, PPP1R12B, PPP1R16B, PPP1R9A, PPP2CB, PPP2R2A, PPP2R2B, PPP2R2C, PPP3CA, PPP3CC, PPP6R3, PREX1, PREX2, PRICKLE2, PRIM2, PRIMA1, PRKACB, PRKCA, PRKCE, PRKD1, PRKG1, PRKG2, PRKN, PROM1, PROS1, PRRC2B, PRRC2C, PRRX1, PRSS48, PRTFDC1, PRUNE2, PSAP, PSPC1, PTBP2, PTBP3, PTEN, PTK2, PTMA, PTN, PTPN13, PTPN4, PTPRA, PTPRD, PTPRE, PTPRG, PTPRJ, PTPRK, PTPRM, PTPRN2, PTPRO, PTPRT, PTPRZ1, PUM2, PURG, PXK, PYGL, QKI, QTMAN, R3HDM1, RAB10, RAB11A, RAB27B, RAB31, RAB3IP, RAB40B, RAB5A, RAB6A, RAB7A, RAB8B, RABGAP1, RABGAP1L, RAD18, RAD51B, RALGAPA1, RALGAPA2, RALGDS, RALGPS2, RALYL, RANBP17, RAP1A, RAPGEF2, RAPGEF4, RAPGEF5, RASA1, RASA3, RASAL2, RASGRF2, RBBP6, RBFOX1, RBFOX2, RBM26, RBM33, RBMS1, RBMS3, RBPJ, RCAN2, RCOR3, RDH10, RDX, REDIC1, REEP3, RELL1, REPS1, REPS2, RERE, RETREG1, REV3L, RFC3, RFTN2, RFX3, RFX4, RFX7, RGMA, RGS7, RHBDL3, RHOBTB3, RHOU, RICTOR, RIMS1, RIMS2, RIN2, RIT2, RLF, RNF130, RNF144A, RNF150, RNF157, RNF180, RNF216, RNGTT, ROBO1, ROBO2, RORA, RPL13, RPRD2, RPS6KA2, RPS6KA3, RTN1, RTN4, RUFY3, RUNX1T1, RYR2, RYR3, S100B, SAMD4A, SAMD4B, SAMD8, SAMHD1, SASH1, SBF2, SCAF11, SCAF8, SCAPER, SCARB2, SCD5, SCFD2, SCG2, SCMH1, SCN1A, SCN2A, SCN3A, SCN8A, SCN9A, SCRG1, SCYL2, SDC3, SDCCAG8, SDK1, SEMA3E, SEMA5A, SEMA5B, SEMA6A, SEMA6D, SENP6, SENP7, SEPTIN10, SERGEF, SERINC5, SESTD1, SETBP1, SETD5, SEZ6L, SFPQ, SGCD, SGCE, SGCZ, SGIP1, SGK1, SGK3, SGMS1, SH3D19, SH3KBP1, SH3PXD2B, SH3RF3, SHANK2, SHC3, SHISA6, SHISA9, SHOC1, SHPRH, SHROOM4, SHTN1, SIK3, SIPA1L1, SIPA1L2, SIRT2, SLAIN1, SLC1A1, SLC1A2, SLC1A3, SLC22A23, SLC24A2, SLC24A3, SLC25A12, SLC25A37, SLC2A13, SLC2A3, SLC35D4, SLC35F1, SLC35F3, SLC35F5, SLC38A1, SLC44A1, SLC44A5, SLC4A10, SLC4A4, SLC6A1, SLC6A11, SLC8A1, SLC8A3, SLC9A9, SLIT2, SLITRK5, SMAD2, SMAP1, SMAP2, SMARCA1, SMARCA2, SMARCC1, SMC5, SMG6, SMOC1, SMYD3, SNAP25, SNAP91, SNCA, SNED1, SNX13, SNX25, SOBP, SORBS1, SORBS2, SORCS1, SORCS2, SORCS3, SOS1, SOS2, SOX4, SOX5, SOX6, SOX8, SPAG16, SPARCL1, SPART, SPATA12, SPATA6, SPATS2L, SPECC1, SPIDR, SPIRE1, SPOCK1, SPOCK3, SPON1, SPPL3, SPRED1, SPRED2, SPRED3, SPRY4, SPSB4, SPTBN1, SRGAP2, SRGAP3, SRPX, SRRM4, SRSF7, SSBP2, SSH2, ST3GAL6, ST6GAL1, ST6GAL2, ST7, ST8SIA1, STAG1, STAT1, STAT3, STAT5B, STAU2, STK3, STK32A, STK32B, STK39, STRADB, STRN3, STX8, STXBP5, STXBP5L, STXBP6, SUCLG2, SULF2, SUMF1, SUPT3H, SUSD4, SUSD6, SYN3, SYNE1, SYT1, SYT16, SYT17, TAB2, TACC2, TAF15, TAF1D, TAFA1, TAFA2, TAFA5, TANC1, TANC2, TBC1D32, TBC1D5, TBCK, TBL1X, TBL1XR1, TCF12, TCF4, TCF7L2, TDRD3, TEAD1, TENM1, TENM2, TENM3, TENM4, TENT2, TET2, TGFBR3, THRB, THSD7A, TIAM1, TIAM2, TIMP3, TJP1, TLE4, TLN2, TMCC1, TMCC3, TMED10, TMEFF2, TMEM108, TMEM117, TMEM131, TMEM132B, TMEM132C, TMEM132D, TMEM135, TMEM163, TMEM178B, TMEM232, TMOD1, TNC, TNFRSF1A, TNFSF13B, TNIK, TNK2, TNKS, TNR, TNRC6A, TNRC6B, TNRC6C, TNS1, TNS3, TOP1, TOX, TPST1, TRA2A, TRA2B, TRAK1, TRAPPC9, TRERF1, TRIM2, TRIM24, TRIM33, TRIM44, TRIM9, TRIO, TRIP12, TRPC1, TRPM3, TRPS1, TSBP1, TSC22D1, TSHR, TSHZ1, TTBK2, TTC17, TTC19, TTC28, TTC6, TTLL7, TTN, TUBA1A, TULP4, UBAP2, UBASH3B, UBE2D3, UBE2E1, UBE2E2, UBE2E3, UBE2G2, UBE3A, UBE3C, UBE3D, UBE4B, UBL3, UBR1, UBR2, UBR3, UBR5, UBXN4, UGGT2, UGP2, UHRF2, UNC13C, UNC5C, UNC5D, UNC79, UNC80, UPP2, USP24, USP25, USP34, USP54, USP9Y, UST, UTRN, UTY, UVRAG, VAT1L, VAV2, VCAN, VEGFA, VGLL4, VPS13B, VPS41, VPS54, VTI1A, VWA8, VWC2, WAC, WDFY2, WDFY3, WDR11, WDR7, WDR70, WIPF1, WLS, WNK1, WNK2, WNK3, WSB1, WWOX, WWP1, WWP2, XKR4, XKR6, XRCC5, XRN1, XYLT1, YBX3, YLPM1, ZBTB16, ZBTB20, ZBTB35, ZCCHC24, ZCCHC7, ZDHHC14, ZDHHC21, ZEB1, ZEB2, ZFAND3, ZFAND6, ZFHX3, ZFHX4, ZFP36, ZFP36L2, ZFPM2, ZFR, ZHX2, ZMIZ1, ZMYM2, ZMYM4, ZNF148, ZNF207, ZNF248, ZNF280D, ZNF292, ZNF365, ZNF385B, ZNF385D, ZNF407, ZNF438, ZNF462, ZNF518A, ZNF521, ZNF532, ZNF608, ZNF609, ZNF638, ZNF644, ZNF678, ZNF704, ZNF708, ZNF721, ZNF804A, ZNF827, ZNRF2, ZNRF3, ZSWIM6
Column: 41586_2025_9534_MOESM3_ESM.xlsx-Suplementary_Table_13-Supplementary_Table_13_DEGs_of_Oligodendrocyte_Precursor_Cells_in_snRNAseq_Dataset

Genes (290): ABCC8, ABR, ACSL3, AFAP1, AHCYL1, AHI1, AKAP12, ALDH1L1, ALK, AMZ1, ANK2, ANKRD10, ANKRD36C, ANKUB1, ANTXR1, APBA2, APP, ARHGAP21, ARHGAP22, ARHGEF3, ARID5A, ARL17B, ASH1L, ASIC2, ATP1B2, ATP2B4, ATXN1, BAALC, BABAM2, BACH1, BACH2, BCAN, BCL2L14, BCL6, BEST3, BRD4, C1QL1, CACNA1A, CACNA1C, CACNG5, CALCRL, CAMK2D, CAMTA1, CCSER1, CDC14B, CDKL1, CDYL, CHL1, CHST8, CHST9, CIT, CLEC16A, CLIC4, CLIP2, CSMD2, CSPG4, CTNNA1, CTNNA3, DENND4A, DGKG, DIP2C, DNAAF9, DNAJC6, DNM3, DOCK1, DOCK4, DOCK5, DOCK7, DPY19L1, DPYSL3, DST, DYNC2I1, EEF2K, EHBP1, ELF2, ELL2, EPC2, EPN2, ERC2, ETV6, FAM120B, FAM20C, FEM1C, FERMT1, FGF12, FGF14, FILIP1L, FKBP5, FMNL3, FOXJ3, FOXO1, FRMD4B, GABRB1, GAD1, GADD45B, GFAP, GLDC, GLG1, GNA12, GNG12, GNG7, GNPTAB, GOLM2, GPC6, GPNMB, GPR158, GPR17, GRAMD1C, GRAMD2B, GRIK3, GSG1L, GTF2IRD1, HAP1, HDAC4, HECTD4, HIF3A, HIP1, HMBOX1, IFI16, IGF1R, IGSF9B, IL1RAP, IL6ST, INPP5F, ITGA8, ITPKC, KALRN, KAT2B, KCND3, KCNIP1, KCNMB4, KCTD3, KDM7A, KIAA0040, KIAA1958, KIF13A, KIF5C, KMT2C, L3MBTL4, LDLRAD3, LIMD1, LPP, LRRN1, LUZP2, LYST, MACF1, MAGI1, MAPK10, MARCKS, MATN2, MED13L, MEGF11, MKLN1, MMD2, MPZL1, MROH9, MSRA, MT-ATP6, MT-CO1, MT-CO2, MT-CO3, MT-CYB, MT-ND1, MT-ND2, MT-ND3, MT-ND4, MYO9A, NAV2, NCALD, NCOA1, NEBL, NFASC, NKAIN3, NOS1, NOVA1, NPAS2, NPAS3, NRG3, NRXN1, NRXN3, NSG2, OLIG1, OLIG2, OMG, OSMR, P2RY14, PAM, PARD3, PARP9, PCDH15, PCGF5, PCNX2, PDE5A, PDGFRA, PDZD2, PFKFB3, PHACTR3, PHC2, PHLDB1, PHYHIPL, PIGC, PIP4K2A, PITPNC1, PLPP4, PLPPR1, PMP2, PPP1R12A, PPP2R5C, PREX1, PREX2, PRICKLE1, PRKCA, PRRC2B, PRRC2C, PTN, PTPRJ, PTPRT, PYGL, RAB10, RAB3IP, RBFOX1, REDIC1, RERE, RETREG1, RFX3, RFX4, RHOBTB3, RNF157, RPL13, RPS6KA2, S100B, SAMD4A, SAT1, SCMH1, SDC3, SEZ6L, SGCD, SGIP1, SH3RF3, SHISA6, SHISA9, SHOC1, SIPA1L3, SLC1A1, SLC22A23, SLC24A2, SLC35D4, SLC9A9, SORBS1, SORCS1, SOX6, SPATA6, SPIDR, SPOCK1, SPRED1, ST6GAL1, STAT3, STAT5B, STK3, SUMF1, SYN3, TANC1, THSD7A, TIAM1, TIAM2, TLE4, TMEM132B, TMEM132C, TNIK, TPST1, TRIM9, TRIO, TTC6, UBASH3B, UBR5, UHRF2, UNC5D, VCAN, VEGFA, WDFY2, WLS, ZBTB16, ZDHHC14, ZFHX3, ZFPM2, ZHX2, ZMIZ1, ZNF292, ZNF608, ZSWIM6
Column: 41586_2025_9534_MOESM3_ESM.xlsx-Suplementary_Table_13-Unnamed_9

Genes (333): ADAM12, ADARB2, AFAP1, AGAP1, AGO2, AGPAT4, AKT3, ALK, ANK2, ANKRD11, ANKRD36, ANKRD36C, ANKRD44, ANKUB1, ANTXR1, APBA2, APCDD1, ARHGAP21, ARHGAP22, ARHGAP31, ARHGEF3, ARNT2, ASH1L, ATP13A4, ATP2B4, ATP9B, ATRNL1, ATRX, ATXN1, ATXN2, AUH, BABAM2, BACH1, BACH2, BAZ2B, BCAS3, BCL2L14, BCL6, BCR, BEST3, BMERB1, BPTF, C10orf90, CA10, CACNA1A, CACNA1C, CACNA2D3, CACNG5, CADM1, CAMTA1, CCDC146, CD81, CDC14B, CDH18, CDH20, CDK14, CDKL1, CECR2, CERS4, CGGBP1, CHL1, CHST11, CLASP1, CLEC16A, CLIP2, CNTN3, COBL, COL11A1, CPEB3, CRACD, CRISPLD2, CRLF3, CSGALNACT1, CSMD2, CTIF, CTNNA3, CUX1, DAB1, DENND2A, DGKG, DIP2B, DIP2C, DLG1, DNAAF9, DNAH11, DNM3, DOCK1, DOCK3, DOCK4, DOCK5, DOCK9, DPP6, DSCAML1, DST, DYNC2I1, EEF2K, EHBP1, EHMT1, ENSA, ERC1, ERCC6L2, ETV6, EVA1C, FAM120B, FAM193A, FARP1, FER, FGF14, FILIP1L, FKBP5, FMN2, FMNL3, FRMD4A, FRY, FSIP2, FYN, GHR, GLCCI1, GLG1, GNG7, GOLGA4, GOLGA8A, GOLGA8B, GPC6, GPI, GPR158, GRID1, GRIK3, GRIK4, GSG1L, GTF2I, GTF2IRD1, HDAC4, HDAC8, HECTD4, HECW1, HERC2, HIF3A, HIP1, HMGN1, HSD17B12, IGF1R, IGSF9B, ITGA8, ITM2B, ITM2C, ITPR2, KANK1, KANTR, KAT2B, KCND3, KCNIP1, KCNMA1, KCNQ3, KIAA1217, KIAA1958, KIF1B, KIZ, KLHL1, KMT2C, KSR2, L3MBTL4, LIFR, LIMD1, LPP, LRRFIP1, LRRN1, LUZP2, MACF1, MACROD2, MAP2K5, MAPT, MARCKSL1, MARK3, MAST4, MBD5, MCF2L2, MED13, MEGF11, MGLL, MGST1, MKLN1, MMD2, MPPED2, MROH9, MSI2, MT-CO1, MT-CO3, MT-ND1, MT-ND3, MTMR1, MTSS2, MYO9A, MYO9B, MYT1, NAALADL2, NALCN, NAV1, NAV2, NBEA, NCOA1, NCOR2, NEBL, NFASC, NFIA, NOVA1, NPAS2, NPAS3, NRCAM, NRG3, NT5E, NTRK3, OLIG1, OLIG2, OMG, P2RX7, P2RY14, PARD3, PCCA, PDE5A, PDGFRA, PDZD2, PEX5L, PGRMC1, PHACTR3, PHF14, PHLDB1, PIGC, PIP4K2A, PITPNC1, PLPP4, PNISR, PPM1B, PPP2R5C, PRKCA, PRKCE, PRKN, PRRC2C, PRSS48, PTN, PTPRE, PTPRJ, PTPRN2, PTPRZ1, RAB10, RAB11A, RAB31, REDIC1, RERE, RHBDL3, RIN2, RNF150, RNF157, RORA, RPS6KA2, RXRA, S100B, SAMD4A, SAMHD1, SASH1, SCAPER, SCRG1, SEMA6A, SGIP1, SGK1, SHOC1, SIPA1L3, SLAIN1, SLC1A1, SLC24A2, SLC6A1, SLC9A9, SMARCC1, SMOC1, SNAP91, SORBS1, SORCS1, SOX13, SPIDR, SPOCK1, SREBF2, SRRM2, SSH2, STAT5B, STK32A, STK32B, STRADB, STXBP5L, SUMF1, SYN3, SYNE1, TACC2, TAFA1, TAOK1, TBC1D14, TERF2IP, TIAM1, TIAM2, TLN2, TMEM132B, TMEM132C, TMEM132D, TMOD1, TNIK, TNKS, TNRC6A, TNRC6B, TNRC6C, TPST1, TRAPPC9, TRIM9, TRIO, TTC6, TTN, UBE4B, UBR2, UBR5, UPF3A, UTY, WDR59, WWOX, WWP2, XYLT1, ZBTB16, ZCCHC14, ZCCHC24, ZDHHC14, ZFPM2, ZHX2, ZMIZ1, ZMYND8, ZNF292, ZNF704
Column: 41586_2025_9534_MOESM3_ESM.xlsx-Suplementary_Table_13-Unnamed_18

Genes (134): ADARB2, AFF3, AGAP1, AHCYL1, ANKRD10, ANKRD36, ANKS1B, APCDD1, ARHGEF3, ARPP21, ATP10B, ATP1B2, BAALC, BCL6, BEST3, C10orf90, C1QL1, CABLES1, CACNA2D3, CAMK2D, CD81, CDH20, CHST9, CLIC4, COBL, COL9A1, CTNNA3, DOCK10, DOCK5, DOCK9, DPY19L1, DSCAML1, EPN2, ETV6, FBXL7, FCHSD2, FEM1C, FERMT1, FHIT, FRMD4B, GADD45B, GFAP, GLCCI1, GNA12, GNPTAB, GOLGA8A, GPI, GPNMB, H3-3B, HAP1, HIP1, HIP1R, IL1RAP, KAZN, KCNIP4, KIF13A, KIF1B, KLF12, KLHL1, LDLRAD4, LIFR, LRP4, MAGI1, MAP2, MFAP3L, MMD2, MPPED2, MT-CO2, MT-CO3, MT-ND4, MTSS1, MTSS2, MYO5A, MYT1, NAALADL2, NAV1, NCOA1, NRXN3, OPHN1, P2RX7, PDZD2, PEAK1, PEX5L, PHC2, PHLPP1, PIGC, PITPNC1, PLCB1, PLPP4, PMP2, PPP2R2B, PREX2, PRICKLE1, PRKN, PTPRT, RAB3IP, RBFOX1, RFX4, RHOBTB3, RIN2, SAMD4A, SAMHD1, SCN1A, SDC3, SEZ6L, SGCD, SGK1, SH3D19, SHISA9, SLC24A2, SMOC1, SORBS1, SOX6, SPARCL1, SPATA6, SPRED1, SREBF2, ST6GAL1, STAT3, TANC1, TAOK3, TIMP3, TMEM163, TNK2, TNS3, TPST1, TRIM44, UBASH3B, USP24, VCAN, VEGFA, XYLT1, ZCCHC24, ZSWIM6
Column: 41586_2025_9534_MOESM3_ESM.xlsx-Suplementary_Table_13-Unnamed_27

Genes (248): ABCC8, ADAM12, AFAP1, AHCYL1, AHI1, AKAP12, AKT3, ALDH1L1, ALK, ANK2, ANKRD10, ANKRD36C, ANKUB1, ANTXR1, APBA2, ARHGAP21, ARHGAP22, ARHGEF3, ASH1L, ASIC2, ATP2B4, ATXN1, BAALC, BABAM2, BACH1, BACH2, BCAN, BCL2L14, BCL6, BCR, BEST3, BPTF, BRD4, CACNA1A, CACNA1C, CACNG5, CALCRL, CAMK2D, CAMTA1, CCDC146, CCSER1, CDC14B, CDK14, CDKL1, CGGBP1, CHL1, CHST8, CLEC16A, CLIC4, CLIP2, CNTN3, COBL, CRISPLD2, CSMD2, CSPG4, CTNNA1, CTNNA3, CUX1, DGKG, DIP2C, DNAAF9, DNM3, DOCK1, DOCK3, DOCK4, DOCK5, DOCK7, DOCK9, DST, DYNC2I1, EEF2K, EHBP1, ELF2, ERC2, ERCC6L2, ETV6, FAM120B, FARP1, FERMT1, FGF12, FGF14, FILIP1L, FKBP5, FMNL3, FOXJ3, FRMD4A, GABRB1, GLG1, GNA12, GNG7, GOLM2, GPC6, GPI, GPNMB, GPR158, GRIK3, GSG1L, GTF2IRD1, HDAC4, HECTD4, HECW1, HIF3A, HIP1, HMGN1, IGF1R, IGSF9B, ITGA8, ITM2B, KALRN, KAT2B, KCND3, KCNIP1, KCNMA1, KCTD3, KIAA1217, KIAA1958, KLHL1, KMT2C, L3MBTL4, LIMD1, LPP, LRRFIP1, LRRN1, LUZP2, MACF1, MACROD2, MAPK10, MAPT, MARCKS, MATN2, MCF2L2, MEGF11, MGLL, MGST1, MKLN1, MMD2, MROH9, MSI2, MSRA, MT-CO1, MT-CO2, MT-CO3, MT-CYB, MT-ND1, MT-ND3, MT-ND4, MYO9A, MYO9B, NALCN, NAV2, NCOA1, NEBL, NFASC, NKAIN3, NOS1, NOVA1, NPAS2, NPAS3, NRCAM, NRG3, NT5E, NTRK3, OLIG1, OLIG2, OMG, P2RX7, P2RY14, PARD3, PCNX2, PDE5A, PDGFRA, PDZD2, PHACTR3, PHC2, PHLDB1, PIGC, PIP4K2A, PITPNC1, PLPP4, PNISR, PPP2R5C, PREX1, PRKCA, PRRC2B, PRRC2C, PTN, PTPRE, PTPRJ, PYGL, RAB10, RAB11A, RAB3IP, REDIC1, RERE, RHOBTB3, RNF157, RPS6KA2, RXRA, S100B, SAMD4A, SAMHD1, SCAPER, SCRG1, SGCD, SGIP1, SHOC1, SIPA1L3, SLC1A1, SLC24A2, SLC35D4, SLC9A9, SORBS1, SORCS1, SPIDR, SPOCK1, SREBF2, ST6GAL1, STAT3, STAT5B, STXBP5L, SUMF1, SYN3, SYNE1, TANC1, TIAM1, TIAM2, TMEM132B, TMEM132C, TNIK, TNKS, TNRC6B, TNRC6C, TPST1, TRIM9, TRIO, TTC6, UBASH3B, UBE4B, UBR5, WWP2, ZBTB16, ZDHHC14, ZFHX3, ZFPM2, ZHX2, ZMIZ1, ZNF292, ZNF608
Column: 41586_2025_9534_MOESM3_ESM.xlsx-Suplementary_Table_13-Unnamed_36

Genes (297): ABCC1, ABHD2, ABR, ACTB, ADAM23, ADCY7, ADGRG1, ADGRG5, AGK, AGPAT4, AKNA, ALG9, ALPK1, ANAPC11, ANK3, ANKRD55, ANKZF1, AOAH, AREG, ARHGAP15, ARK2C, ARL4C, ATIC, ATP8B4, ATXN1, AUTS2, BACH2, BAG3, BCL2, BNC2, BTG1, C1orf21, CAMK4, CARD11, CBR3, CCR7, CD244, CD247, CD300A, CD38, CD55, CD7, CDC14A, CEMIP2, CEP78, CHCHD6, CHST2, CLIC3, CMTM8, CMTR2, CNOT6L, COX7A2L, COX8A, CPT1A, CREM, CRYBG3, CSGALNACT1, CTBP2, CTSW, CUBN, CX3CR1, CYRIB, DDIT4, DIP2A, DOCK5, DTHD1, EDA, EFHD2, EIF4G3, EPB41L4A, EPDR1, FAAH2, FAM13A, FAM241A, FANCI, FASTKD2, FCER1G, FCGR3A, FCHO2, FCRL3, FGFBP2, FGR, FHIT, FIRRM, FLNA, FNDC3B, FOSL2, FOXK1, FOXP1, FURIN, FYN, GFOD1, GK5, GLIS3, GNAL, GNAQ, GNG2, GNLY, GNPTAB, GOLIM4, GREM2, GSAP, GZMB, GZMH, HAVCR2, HIP1, HIPK2, HIVEP3, HSH2D, HSPD1, IFITM2, IGF1R, IGFBP7, IL11RA, IL18RAP, IL2RA, IL2RG, IL6R, IL6ST, IL7R, INPP4B, ITGA1, ITGA6, ITGAM, ITGAX, ITGB2, ITK, IVNS1ABP, JAK3, JAZF1, KLF7, KLRC2, KLRD1, KLRF1, L3MBTL4, LDB2, LDLRAD4, LEF1, LGR6, LIAT1, LINGO2, LMNB1, LPCAT1, LPCAT4, LYN, LYST, MAML2, MAN1A1, MAP3K8, MAST3, MBNL1, MCL1, MCTP2, MCUR1, METRNL, MEX3C, MMS19, MRPL27, MSANTD4, MTR, MTSS1, MXD1, MYBL1, MYO1F, MYOM2, N4BP2, NBPF15, NCALD, NCAM1, NCR1, NELL2, NFIA, NFKBIB, NFU1, NKG7, NPC1, NUMBL, NUP155, OSBPL5, PAG1, PALLD, PARP8, PDE3B, PDE4D, PDGFD, PELI1, PFN1, PHTF2, PLAAT4, PLAC8, PLCG2, PLCL1, PLEK, PLEKHA2, PLEKHG3, POLR2A, POM121, PPM1L, PRF1, PRKACA, PRKCA, PRKCH, PRKD3, PRR5L, PRSS23, PSMA1, PTPN12, PTPN13, PTPRC, PTPRJ, RAP1GAP2, RASGRF2, RASSF3, RASSF4, RBMS1, RESF1, RHBDF2, RHOBTB2, RIN3, RNF145, RNF157, RPL19, RPL3, RPLP2, RPS23, S1PR5, SAMD9, SCD5, SCLT1, SCML1, SELL, SERINC5, SESN3, SETBP1, SETD1A, SGPP2, SH2D1B, SH2D3A, SIGLEC7, SLC15A4, SLC22A15, SLC44A5, SLC7A6, SLFN13, SNX9, SORL1, SOX13, SPON2, SSBP2, ST3GAL4, ST8SIA6, SUGP2, SYK, SYNE1, SYTL3, TAF4B, TAFA1, TBC1D4, TBR1, TBX21, TBXAS1, TCF25, TCF7, TERF1, TESPA1, TFDP2, TGFBR3, THEM4, THEMIS, THEMIS2, TIAM1, TLE1, TMEM71, TNFRSF1B, TOGARAM2, TPCN1, TRABD2A, TRMT5, TRUB1, TSHZ2, TSPAN5, TTC38, TTC39C, TXK, TYROBP, URB2, USP10, VAMP8, VAV3, VPS37B, WDR45B, WIPI1, YES1, ZBTB16, ZBTB20, ZEB2, ZNF516
Column: 41586_2025_9534_MOESM3_ESM.xlsx-Supplementary_Table_14-Supplementary_Table_14_DEGs_of_T_Cells_in_snRNAseq_Dataset

Paper: PMC12589125 (part 6 of 14)
